Paper: PMC11619475
Gene lists read by software from the paper's tables and supplementary files (Rummagene). Names were converted to human gene symbols, whatever the organism studied; row order is not kept.

Column: 12885_2024_13231_MOESM1_ESM.xlsx-S1-Unnamed_0
Genes (535): SLC12A5, TRIM9, INA, DSG3, TMEM236, REEP2, GALNT13, WSCD2, SLC17A6, DPP6, NFATC2, DNASE1L3, HCN2, KCNH2, GLRA3, RORB, CEP126, MAGEL2, C21orf58, JPH3, ARVCF, PNMA2, PI16, CAMK2N2, MARCKSL1, GAP43, IGFN1, ST18, CHD5, CNMD, APOH, VWDE, MLIP, RAB6B, KCNMB2, NKX6-1, GCH1, AOX1, ARSL, ZNF483, KCNB2, GPM6A, GPR27, EPHA5, PAK3, SV2A, TMCC2, CHGB, TCERG1L, SIM1, PAPPA2, CTSG, CNIH2, CABP7, SEZ6L, SST, AMIGO1, DSCAML1, RASD1, DDX25, TMPRSS2, GATA4, PTGFR, SHISAL2B, RADX, RXRG, ADGRG5, PMP2, RTN1, MAPK8IP1, PLP1, PRIMA1, NDRG4, SLC6A4, MYT1L, PCDH8, PIPOX, LIMCH1, TENT5C, KNDC1, ATRNL1, RIMBP2, CNR1, FAM163A, FAM131C, JAKMIP2, MYO3A, CEP15, BEX2, DIRAS2, LBP, SNAP25, FAM107A, MAPRE3, SLC8A2, WNT4, ADCY1, CDK5R1, IQSEC3, MT1A, NOL4, NEFH, CHRNB2, FRMPD3, GRM4, FSTL5, PNMA8A, SLC25A34, NEUROD1, KIAA1614, UNC79, XKR7, SMOC1, ADM2, SLC35F3, LHFPL4, FAM234B, NSG1, MMRN1, MAP3K15, ENAM, SSTR3, CNTN5, ZNF385D, PON3, SYN1, TMEM63C, NKX2-2, KCNK16, JPH4, DGKB, ACP3, TMEM145, DYNC1I1, NANOS1, DUSP26, CNTNAP5, SLC6A17, SLC29A4, MAP7D2, CASTOR2, MTUS2, KCNIP1, NOVA1, CPE, FTCD, CDH10, BEX1, CADM3, SLIT1, TCEAL2, PEG10, ADORA2B, KIF5A, SCN3B, EDARADD, DLG2, SSTR2, DZIP3, CLCN4, RUNDC3A, TAGLN3, ZNF703, QPCT, INS, SLC9A2, SEMA3E, KCNH6, ROBO2, TMEM196, C1QL1, RAB39B, KLHDC8A, SLCO5A1, MPP2, KCNJ3, ABAT, TNR, MSI1, KIF1A, DNAH5, BMP5, NAP1L3, SYT7, CELF4, MOB1B, UNC80, CACNB2, ST8SIA3, BSN, MAP6, CACNG5, KIAA0319, ASPNAT, AVPR1B, ATP1A2, FEV, CADPS, MAGI2, STK33, FBXL16, GPRASP2, CACNA1B, LRRC4, MPZ, SIX3, INSM1, CXXC4, NPHS1, TTR, RTL5, SERPINF2, TCEA3, KIF5C, CREB3L1, GJD2, RAB26, WDR17, CD302, RASGRF1, KCNK17, CRH, NECAB2, ACMSD, CHGA, PTPRT, UNC5A, DUSP4, RALYL, ACKR1, CDH22, RGS11, PLIN1, TCAF2, MAPT, CYP2J2, PDE3B, IRX2, PPP1R1A, NPAS3, PTX3, MUC5B, RTN4RL1, SCGN, HS6ST3, NAP1L2, TMEM170B, A1CF, FAM135B, SCGB2A1, SHISA6, OSR1, IGSF1, ACTL6B, FSTL4, SSX2IP, FABP4, PCSK1N, GLP1R, TSPAN7, NYAP1, CSRNP3, SNAP91, AMER3, SERTM1, GDA, CAMK2B, CLDN18, TFF2, BEX5, SCG2, ECM1, MT1X, MRAP2, SEZ6, BCHE, ARFGEF3, ABCC8, OTOGL, VAT1L, ACVR1C, PRSS8, MAPK8IP2, PDZD4, B3GAT1, SH3GL2, AMPH, PRPH, CALB1, SLC17A9, KCNK3, MAP2, EDN3, SEMA3G, SLC16A9, GPRASP1, ASTN1, FRRS1L, KCNJ11, EFR3B, SEMA3B, SLC30A8, CALY, EML6, DHRS2, TMEM59L, SYT5, NRG1, PCP4, IAPP, FFAR1, NAP1L5, ELOVL4, CLGN, EPB41L3, SLC4A10, ICA1L, ERO1B, CELF3, GPR119, KCNA5, CACNA2D2, SLC38A4, PDK4, CHST9, KL, PGR, MARK1, APBB1, SYT4, SHISA7, DNAJC6, RFX6, SCN3A, G6PC2, EDAR, CACNA1A, LEP, PFN2, RELN, PRG4, GPX3, PTGDS, TSPAN33, WASF3, UNC13A, IL33, CBLN4, GAD2, ELAVL4, GRIA4, LRRTM3, NPTX2, NTS, C6orf58, PLCXD3, ARX, SIX2, NCAM1, SYT17, EDNRB, TUNAR, TACR1, IGSF9, GRIA2, PCLO, GPD1, IGSF10, CCDC181, AKR7A3, DLK1, RIMS2, CES4A, ATP1B2, DDC, SOX5, SLC7A2, TMOD1, USP2, SVOP, NEXMIF, TRPM3, FGF14, KCNG1, FBXO41, PDZK1, SLC22A17, DNER, HMGCLL1, SCARA5, TCEAL5, TPPP, KCNB1, ADCYAP1, ADIPOQ, GNG4, APLP1, NRCAM, SYNGR4, NR0B1, FYB2, NFASC, SLC16A12, GDAP1, NEURL1, SCG5, SULT4A1, TMTC1, SERPINA10, GNAO1, VIT, GCK, NLGN1, FXYD6, KCNA6, WNK3, CNKSR2, PCSK1, CRYBA2, RAB3C, SAMD5, CNTFR, SCG3, LMO3, CEACAM7, IGF1, SYT14, HLF, MADCAM1, FMN2, MT1M, ATP8A2, CPLX2, ABLIM2, VGF, AGTR1, PTPRN, MYT1, ANGPTL7, SLC4A8, LGALS9B, ATCAY, KRT4, SLC18A2, KIF19, KCNQ2, TDRD9, SALL2, LRRN3, SPTBN4, NPM2, GCG, ECEL1, CHL1, CNGA3, SPTB, CDK5R2, PPP4R4, DSCAM, LMO1, ADGRV1, VWA5B2, PTGDR2, MAFA, RIC3, TMPRSS6, PCSK2, CIROZ, AIF1L, SNCAIP, UCHL1, PFKFB2, PAX6, RGS7BP, SLC7A14, PNMT, LGI3, LRRC10B, FBLL1, GPR158, OGDHL, ASPA, UCN3, ASB9, CREB3L3, MARCHF4, SIK1, RET, KCNJ6, GRIK3, CSGALNACT1, SYT16, GFRA3, ENTPD3, TMEM132D, FGF12, SOCS2, TMEM179, GNAZ, SYP, RGS17, SEPTIN3, BAIAP3, NOVA2, MAPK4, TMEM178B, NEFM, SLC7A8, SGSM1, PACSIN1, AP3B2, POPDC3, GRIA3, ISL1, NRXN1, NPY, PPM1E, CDH19, TGFBR3, NSG2, MRLN, PRLR, MTMR7, SMIM32, ADGRB3, PCDH10, KCNK2, F10, TRARG1, DISP2, STXBP5L, MAL, GRIN2A, CFC1, NMNAT2

Column: 12885_2024_13231_MOESM1_ESM.xlsx-S2-Unnamed_0
Genes (1227): PTPN6, PRKCI, EVI2B, GALE, GLIPR2, ESRP1, LPXN, CD36, APOBEC3H, NEBL, RENBP, WNT1, ZDHHC9, MARVELD3, MAB21L4, BEND4, GLDN, ADCY5, MYBPC3, XCR1, TMEM54, ADAP2, ATOH8, STAC3, EPCAM, CDC6, TNFRSF12A, STX11, RNF166, GRK3, MMP28, BAIAP2L2, SLFN12L, CYSLTR1, ATP1B1, P2RY8, CD5L, FAM240C, BASP1, TLR2, OLAH, AQP6, TMEM151A, FOXH1, TMEM255A, GIMAP1, PRR15, CLRN3, SPINK5, NFATC1, MPZL2, H2BC4, LRRC1, SCML4, PLA2G7, CD53, LILRB2, HBB, FGD3, BAIAP2, LYLDT1, S100A10, MAP3K8, ADRA2C, H2AC6, LIPA, S100A5, MKRN3, TYROBP, ARHGAP32, SDCBP2, SGCG, BFSP2, EVI2A, RUBCNL, ECHDC3, HLA-DPB1, GPR17, ZNF208, SFN, EBF1, FUT2, CXCL1, CCNB1, GPR174, DOK4, STYK1, LHX2, PTPRC, H1-2, CXCR4, FCER1G, FRMD4A, GTSF1, CEACAM21, CD74, FLT3, THEMIS2, ST8SIA4, CFAP65, IL10RA, ZNF90, SCN4A, EBI3, SLC4A1, CDH23, PLCD3, CD83, OR2I1, MGLL, CAMK2N1, SLC7A10, LYL1, SLC16A6, IPCEF1, LTB, FOXA1, PCDH9, FAT3, C1orf162, ECT2, SLC47A1, CORO2A, PLEKHO1, LGALS4, HBA2, RIPK4, CCDC141, JPH1, TPO, NCF4, GMFG, LILRB4, NHSL3, TBC1D10C, ADRA1A, JAK3, OR56B2, RAB42, IRAG2, DOCK10, MAP4K1, NPPB, KLRC1, TP53INP1, PPL, GPR84, DSG2, TMPRSS4, TRAF3IP3, ZNF486, FOXA3, PRKCB, F3, RGS18, SNTG2, CCDC160, RHOH, FERMT1, CCDC69, STAB1, SIGLEC8, SLC28A2, SIGLEC1, IGSF23, ETS1, TRPM2, IL20RA, SOWAHD, KCNK1, CKMT1B, FLI1, PYHIN1, ZC3H12D, MATK, LRRC55, PHACTR1, S100Z, OMG, LGALS12, EVL, LILRA6, GBP5, LAT, IL34, PLEKHG6, ITGAD, TNFRSF8, TMC5, SYNE1, CXCR6, GSTO2, DPEP3, SPTA1, MYO1G, PARP15, KCNJ16, ARFGEF3, NCF1, NCKAP1L, JAML, SLCO4C1, PCDHGB4, CARD9, NUP62CL, TDO2, TRAF1, CD1C, UGT3A1, GRM2, IFFO1, TRPC3, VILL, ACKR5, MYL4, APOBEC1, TLR4, KEL, IGSF6, ZNF135, KCNAB2, CEACAM4, TRIM61, ADA2, NAIP, HAVCR2, BATF3, CCR2, LBH, GOLM1, FERMT3, DTNA, LAPTM5, CIMIP2C, CA13, DOCK2, SPX, PIK3AP1, GFRA2, GBP1, SLC31A2, SLAMF1, CASS4, HLA-DMA, KMO, HAMP, SP140, CGN, OR2L13, CD244, CRYBB1, HK3, ZNF80, C3AR1, CD3G, CFAP300, CIITA, CCR5, EHF, C1QC, RASAL3, C19orf38, NR5A1, MYRF, CHI3L1, AADAC, SYPL2, FHDC1, GPR55, P2RY12, MYOZ1, NFAM1, SCNN1G, NIPSNAP3B, HEPACAM, RASGRP2, KLRB1, KIF17, CCND1, RUNX3, TINAG, UGT1A10, LST1, RTP5, KRT8, IRF8, CREG2, FOXQ1, TM4SF5, ELF3, CHODL, EPHA2, PDE1B, OSCAR, TMC8, GIMAP7, PCDH1, HLA-DQB2, ATP6V0D2, SPI1, MUC13, GPRC5D, ASPNAT, EREG, C10orf67, ADGRE1, FGF12, SNX20, ATP8B4, BCO1, RIPOR3, CLEC2D, UTS2B, TRIM10, CORO1A, SHANK3, GALNT12, TREML1, L1TD1, KCNK13, SACK1H, ITIH5, SMAP2, DNAH3, KRABD3, CYP3A5, NOTCH2, OR52N4, ITGA6, LINGO3, ART4, ANKRD44, NQO1, ADGRG3, ENPP6, AREG, CYP2C18, OIT3, MS4A4E, LONRF3, CR1, MICAL1, ASPH, KRT72, CD3E, PIK3R6, PDE2A, TNFAIP8, TLR8, ADAMTS10, CST4, HCK, PAPLN, TMEM26, ARHGAP22, GPR39, CYBB, SLC2A6, MS4A7, GZMM, GYPC, PDE11A, PDE6B, SCN11A, GALNT9, GRIK1, SDC1, FILIP1L, SIRPB2, GIMAP5, ZNF727, CYP2C9, NLRP4, RHBDL1, CD300E, FCN1, S100A8, ZNF626, NBPF26, KISS1, COBL, S100A16, NLRC3, PPP1R16B, CX3CR1, TRIM40, UBASH3A, GTF2IRD1, PDE7A, IKZF1, FAT1, TFEC, PIK3R5, ALPP, CHRNE, AP1M2, BAIAP2L1, ID1, APOE, GRAMD2A, SFMBT2, SACK1E, TTC22, CLEC17A, APBB1IP, NPAS2, ARHGAP28, TMEM82, NETO1, KCNK12, S1PR4, PARVG, PERP, SLC6A8, IRX6, WDFY4, GIMAP4, EXPH5, LCP2, CD300C, CD1A, DNASE1L3, ERICH2, LILRA1, TBX21, CTNND2, TRIM22, DRC11, ARHGAP9, FGL2, S100A6, SLC15A2, MYO1F, CHIT1, CEMIP, SEMA3D, RASSF4, GPSM3, CDC20B, QSOX1, LILRA4, PSTPIP2, MAG, DPEP2, HLA-DRA, LSP1, AK4, RASD2, RNASE6, C1orf116, CLEC7A, EFNA1, APOBR, ARHGAP15, MSN, TDRD6, REPS2, TM6SF1, CD1D, PLEK, ARHGAP4, ITGAM, C2orf72, BTK, SPATA9, CAVIN2, AGR2, HR, FHL2, LDLRAD1, DCLK1, KCNT1, ACOT11, CETP, TBX4, HSF5, ACSM3, RASGRP3, HNF4A, PDLIM3, PYY, IL1B, APOBEC3A, EOMES, CPVL, IRF6, IKZF3, ALAS2, SYNE3, BACH2, TNF, DKK4, CD2, UTS2, STAT4, SLC4A11, ZNF804A, C1orf94, MCOLN2, GCNT3, CPAMD8, PSMA8, LAIR1, GGTA1, VAV3, TACC2, MPP1, TMEM184A, SAMD3, HEATR9, PRR33, TIGIT, TSPAN1, SLAMF8, C5orf58, SIAH3, POU2F2, SPINK1, RIN1, SGCZ, SYK, MICU3, OVOL2, PIK3CG, PTK6, FOS, P2RY6, FADS3, CCL3, DNAJC5B, LIPH, ELOVL6, KLHL14, CCDC88B, ELMO3, PILRA, CCL3L3, SLC7A11, CRTAM, RASL11B, C6orf132, CD96, SH3TC2, CDCP1, MMP25, CELF2, TNFRSF19, PIK3CD, WIPF1, CD55, TMEM132C, LPCAT4, FOXL1, TAGAP, CREB3L1, PRR15L, ITGB2, NPY1R, NES, HTRA4, CPA4, SEMA6A, CEACAM1, SPSB4, MEF2C, PRAM1, MDFI, FCN2, FNBP1, DBH, MNDA, KCNN4, SBSPON, SLC2A5, LAT2, CD160, GAB3, HSPA12B, PPP1R1C, LAD1, ICOS, DOCK11, FPR1, TRAT1, SAMSN1, SLPI, MDGA1, MSLN, NMU, ARRB2, CYSTM1, IFI30, LRRK2, CRHBP, SPATC1, CD40LG, LAMA3, SYN3, SNCAIP, TLR1, BCL2, OCIAD2, PZP, TUBAL3, TNMD, MMP12, CD37, FASLG, PNMA5, HOXA5, DLX2, SASH3, IL16, LGSN, TMEM217, FIGN, C1orf210, IL4I1, ARHGAP45, IL21, LY96, COL6A6, CD40, CERS4, FGD2, CIDEC, LRRC31, KRT75, B3GNT3, XKR9, RAB25, ZEB2, BTLA, SSC4D, GPR183, GPR171, TNFRSF4, CLDN7, PLS1, PNMT, ZNF676, SH2D1A, SUSD3, PATL2, CRTAC1, S1PR5, CBLC, SMIM22, AJAP1, BCL11A, FCGR1A, CRB3, H2BC11, RIBC2, CLNK, TM4SF4, TOB1, CREB5, SPN, AKR1C1, PVALB, TIFAB, UBE2U, SPIRE2, CCR6, YPEL1, FAM78A, P2RY10, MUC1, HBD, NLRP3, ADGRE3, BIN2, MBOAT2, SPATA13, SLFN14, AQP9, MPO, CALHM1, CD80, HLA-DMB, C1QA, CYP2C19, GPSM2, KLRG1, DOK3, MS4A1, SP5, FOXA2, ARHGAP30, MARCHF1, NCAM1, MS4A14, IQANK1, GYPE, SEMA4G, PGAP4, CEACAM6, FGR, CCR1, CCR7, KCNIP2, TMEM45B, NOD2, NRROS, CSF1R, CCL4L2, ABCD2, ARHGEF6, HCST, SIGLEC11, GPRC5A, CD4, CD300A, TSPAN32, SPATA21, AKNA, ADRA1D, VCAM1, PTPN3, ANKRD55, RAB17, M1AP, LOXHD1, GAPT, KCNAB1, SNAI3, IL7R, FXYD3, SEZ6L2, CLEC4D, CCL2, CALHM6, CLEC9A, ITGAX, CMBL, LYVE1, DNAJA4, MET, CYTH4, IL21R, GPR141, SIGLEC7, CARMIL2, TRPV2, SLC44A4, LIMD2, CD300LG, ARHGDIB, PPP1R14D, CD300LF, ABHD17C, HBA1, TPSAB1, PRKAR2B, KCTD4, RSPH1, CDH4, UGT1A1, GZMK, POLN, SLA, ZNF418, ZIK1, UGT1A8, WNT10B, CTSW, BMF, ZAP70, CDC50B, LY86, LAMC3, GLIPR1, PEAK3, TMEM273, TMEM125, HFM1, PKNOX2, DUSP4, CEBPE, ZNF488, VEGFD, ARHGAP25, HMOX1, MANSC1, HID1, ARHGEF16, SLCO2B1, CCL5, TMC4, TNNT3, IL12A, LY9, SLC30A3, SBK1, ITGA4, CNKSR1, CYRIA, ASGR2, LCNL1, ATG16L2, IL22RA2, PTCRA, CHI3L2, CDS1, NR2F6, RIC3, SELL, TNFAIP3, ICAM1, CRIPTO, ABI3, KLRD1, CSMD2, CXCL6, ZNF737, P2RY13, GDPD5, TDRD10, CAMK1D, CD3D, EPHB3, DCSTAMP, PDE6G, LILRA5, SLC1A3, PDCD1, FCRL6, HTR3A, TRIM50, CRYAB, PRDM12, RD3, PNLDC1, CD86, GPR65, CLEC12A, IL12RB1, KBTBD8, TNFRSF1B, KLF14, CNNM1, INPP5D, SLC2A1, TTC24, KRT19, GOLT1A, HSPA1B, APLNR, CYFIP2, CD8A, NKG7, TRIM58, HLA-DQA2, ANKS4B, CD247, TAFA1, LAMB3, SCUBE1, FGFBP2, FPR3, GSG1L, C1QB, CEACAM3, MYOM3, CD6, CLDN12, DNASE2B, PLCB2, RASSF6, EVPL, FOLR3, HCLS1, CLDN4, AMHR2, FYB1, THEMIS, DOCK8, MTMR11, CSF1, FITM1, BEND5, COL17A1, TRNP1, LSR, PGLYRP4, CAMSAP3, ALKAL2, OLFM1, IDO2, OVOL1, H2BC5, SEPTIN6, MARVELD2, IL2RB, PLA2G4C, CD84, SIRPG, CHAT, L3MBTL4, GRAP, SYNPR, KLRF1, PLCG2, MOGAT3, HLA-DOA, SIT1, SIRPB1, RAPGEFL1, TCF21, FMNL1, CPA5, VASH2, DIRAS1, C11orf21, HSD17B6, NCF2, CMTM2, SHISAL2A, PKD2L1, CSF3R, FCGR2B, CD226, CSF2RA, ZIC2, P2RX7, CTLA4, USP44, CXCR2, CHRNA5, NME8, SPDEF, CDHR1, BTN2A2, STEAP2, RNF144B, LRRN2, FUT7, SLC39A4, GNG7, PLEKHO2, P2RX5, DTX1, CD101, PTGDR, PLXNA2, ASPHD1, SERINC2, ADAMDEC1, PLAAT3, USH1C, KRT73, F12, CCL4, GIMAP6, SCIMP, MPEG1, TSPAN8, PADI2, PHOSPHO1, ACP5, ZNF257, VENTX, ITK, GIMAP8, ENTPD8, TLR6, TMEM131L, ZCCHC12, BAALC, TBX15, CSF2RB, CHRM4, RCSD1, PF4V1, TP73, FADS6, TUBB2B, B4GALNT3, PYGB, LCP1, GZMH, FCGR3B, CLEC2L, SYT13, NLRP12, LIPN, ANO1, GDF7, KLRK1, STX1B, TSKS, CMKLR1, GPX2, CD180, CLEC4E, PPP1R36, H3-5, TLR7, TYMP, NCR3, SLITRK2, TUBB4A, ITPRIPL1, BTC, SV2B, MGST1, HTR1D, CDC42BPA, TLR10, AIF1, RNF128, ZNF154, FTCDNL1, EPHX4, RNF175, CLEC12B, CMTM8, GALNT16, SLC24A4, VSTM1, TMEM170B, ZNF683, ELFN2, SCGB2A1, F2RL1, KRT18, ATP1A4, TIPE2, CD1E, ITGB8, GZMA, ENTREP2, FABP3, ADGRE2, MCF2, BRINP2, NPY5R, ITGAL, HLA-DPA1, RETN, MCEMP1, PDCD1LG2, PALD1, GJB5, IL18RAP, NEURL3, KCNV1, GFUS, CD33, AKAP7, AIF1L, CD72, SIGLEC10, SPACA4, GNLY, MS4A4A, ERBB3, SOWAHB, BCL2A1, SLC37A2, HNF1A, KCNJ5, SNX10, MLPH, CCL14, C10orf90, SPINT2, DLEU7, UBXN10, RBP7, FLACC1, PLEKHA6, RASGRP1, CYTIP, IL27RA, CUX2, RASGRP4, ZMAT1, SLC5A10, ZNF43, PKP3, CD22, PGA5, ABCA12, EPS8L3, FPR2, KDELR3, ACAP1, CFP, SRD5A3, TNFSF8, CD1B, ZNF831, CD69, CASQ1, PLD4, NPL, GPR37, SCNN1A, GRIN2B, ACSM5, MEFV, UCP2, ALOX5AP, GPR18, MISP, GP1BA, EPB41L4B, WDR86, FCGR3A, TNFSF14, GOLGA6L10, LILRA2, PRSS35, FAM110C, HSPB8, AOAH, MS4A6A, PTPRO, CHRNA4, ADRB2, CXCR1, ADORA2B, LRRC25, EPCIP, GPR34, TTC39A, LILRB5, IFNG, SLC15A3, GNGT2, EMP2, CD300LB, NLRC4, LILRB1, STX1A, PITX1, STAB2, TNFRSF9, TUFT1, KLHL6, APOC1, STARD10, SLC11A1, H2BC21, MYH14, PSTPIP1, KCNJ13, ETV4, STEAP1B, ESRRB, FMNL3, CAPN8, ESRP2, RGL4, SEPTIN1, LRRC66, CD48, MYBPC2, TASL, SLC22A11, PREX1, DCAF12L1, ANKRD33B, HRH1, PLAAT2, ENTPD2, CDR2L, TOX3, EPS8L2, CD52, KLF5, FA2H, ARRDC5, KRT15, SMAGP, OXER1, DOK2, ANGPTL6, RASSF2, LEFTY2, PADI4, BLNK, SPIB, SHROOM1, CAMP, LRP5, AMTN, LILRB3, SIGLEC9, CKMT1A, WT1, BEST1, MSR1, WAS, C14orf180, CCM2L, STEAP1, MAL2, SH2D3C, CAPN5, NIBAN3, TDRD1, ARL11, CECR2, IRX5, RAB39A, NAPRT, CTSE, TMIGD2, NKAPL, OTOA, ITGA3, SAMHD1, PLXNC1, VNN2, PRF1, PTPN7, HVCN1, CXCR5, LMO7, LRRC7, TLCD1, SCEL, TCF23, MAFF
